Paper: PMC8156532
Gene lists read by software from the paper's tables and supplementary files (Rummagene). Names were converted to human gene symbols, whatever the organism studied; row order is not kept.

Column: cancers-13-02380.nxml--Target
Caption: involved in these mechanisms are discusses herein and are reported in Figure 1 and **Table 2**  List of miRNAs involved in PCa response to radiotherapy/GRNPIM1HIP1PIM2SPOPCyclin DPKCεAutophagyEMTTP53INP1DAB2IPpRB/E2F1, c-MycPTENCSAHSP27RAD23BEGFRMAD2L2, WEE1, XPCSGPP1SNF2H
Genes (12): SPOP, RAD23B, SMARCA5, PIM2, GRN, SGPP1, TP53INP1, PIM1, HIP1, DAB2IP, EGFR, PTEN
